Paper: PMC9428466
Gene lists read by software from the paper's tables and supplementary files (Rummagene). Names were converted to human gene symbols, whatever the organism studied; row order is not kept.

Column: Table_1.xlsx-Sheet1-First_neighbour_of_transcription_factor_GeneSymbol
Caption: for processing the interaction predictions, databases and other tables were written in R (See **Table S1**)  Click here for additional data file
Genes (32): HSP90AB1, UBE2I, HSPA8, MAPK1, ROCK1, SIVA1, YWHAG, CASP1, BCL2L1, MAPK14, TP53, CDC25C, SMAD4, HRAS, FUS, RELA, MAPK3, PRKACA, UBE3A, YWHAZ, EIF2AK2, HSP90AA1, E4F1, BRCA1, CASP3, BCL2, PML, KRT8, RPS6KB1, PRKCA, TBP, PRKCZ
